Gene lists read by software from the paper's tables and supplementary files (Rummagene). Names were converted to human gene symbols, whatever the organism studied; row order is not kept.

Genes (10): CSPG4 CD44 IL3RA NT5E CD86 CD58 CD24 PROM1 CD200 CD99
Column: 277_2025_6682_MOESM1_ESM.pdf-1-PE

Paper: PMC12672656
